Gene lists read by software from the paper's tables and supplementary files (Rummagene). Names were converted to human gene symbols, whatever the organism studied; row order is not kept.

Genes (13): ADAM17, CTSB, CTSD, CTSE, CTSK, CTSL, CTSS, KLK11, KLK2, MMP11, MMP14, MMP3, PRSS3
Column: 41565_2023_1372_MOESM1_ESM.pdf-0-MMP1
Caption: does activate LbaCas12a, albeit at a reduced speed relative to native DNA (Supplementary Fig. **1a**)  Supplementary Figs. 1–13, Tables 1–6 and code

Genes (7): MMP12, MMP14, MMP19, PLAU, SERPINB9, SERPINC1, SERPINF1
Column: 41565_2023_1372_MOESM1_ESM.pdf-0-MMP11
Caption: does activate LbaCas12a, albeit at a reduced speed relative to native DNA (Supplementary Fig. **1a**)  Supplementary Figs. 1–13, Tables 1–6 and code

Genes (6): ADAM10, ADAM15, CSTB, CTSD, CTSK, CTSL
Column: 41565_2023_1372_MOESM1_ESM.pdf-1-Nor_
Caption: does activate LbaCas12a, albeit at a reduced speed relative to native DNA (Supplementary Fig. **1a**)  Supplementary Figs. 1–13, Tables 1–6 and code

Genes (5): MMP3, MMP7, MMP9, PAEP, PLAU
Column: 41565_2023_1372_MOESM1_ESM.pdf-10-Antibody
Caption: does activate LbaCas12a, albeit at a reduced speed relative to native DNA (Supplementary Fig. **1a**)  Supplementary Figs. 1–13, Tables 1–6 and code

Paper: PMC10359190
